Paper: PMC8600047
Gene lists read by software from the paper's tables and supplementary files (Rummagene). Names were converted to human gene symbols, whatever the organism studied; row order is not kept.

Column: fcell-09-782473.nxml--RNA_type
Caption: (C666) vs. EBV- (CNE-2, SUNE-1), and metastatic vs. non-metastatic patient samples, are shown in **Table 1**  DE circRNA-miRNA-mRNA axis in cancer vs non-cancer comparisoncircRNAhsa-miR-589-5pRPGRmiRNATAB3SAR1BBRMS1LZIC2MBNL2
Genes (6): MBNL2 ZIC2 BRMS1L SAR1B RPGR TAB3

Column: Table10.XLSX-Sheet1-mRNA
Caption: Click here for additional data file
Genes (9): ZNF302 ZIC2 TAB3 SAR1B CDKN1B MBNL2 BRMS1L ZNF268 RIMS3

Column: Table7.XLSX-mRNA-Gene
Caption: Click here for additional data file
Genes (217): MNT RTN2 PLOD3 ZNF395 IPO5 MICAL2 ZNF195 PCDH9 COL13A1 GBGT1 MAP1LC3B2 ZNF836 IFRD1 SUN2 FAM171A1 MRPS35 NUFIP1 AMIGO1 KLHL42 TBL2 FAM221A MYBBP1A ASB9 ZFP82 ZC4H2 EXOSC5 PRKAR1B FMO5 APBB1 PFDN4 ATP2C1 SRM RCAN3 FZD7 KLHL3 MST1R INSR DDX11 TTC12 RHEB FOXC1 SLC7A2 SPINK2 RGS14 NPRL3 RSL1D1 SPIRE2 MPP3 STC2 SLC3A2 ZNF121 PLCD1 FNBP1 CD70 KCNG1 COL27A1 AP1S1 PEX16 CABLES1 GTF2F2 RBL2 SMAP2 CD1D YARS2 ABHD11 XPOT SNRPD1 ITGA4 PYROXD1 HAGHL NOLC1 ZNF880 AGAP2 ABCC4 COBLL1 SLC39A10 MTHFD1L CPT1A ZIC2 ZNF844 ADD2 CMAS C1orf226 TMEM147 ZNF503 PRKCB SYNGR1 NEIL2 NTHL1 UBALD1 PAPSS2 STRAP GCSH ARRDC2 TMEM229B TOP1MT PDCD11 CLDN4 WDR17 UGDH ARHGEF2 DHX34 LRFN4 RPSA2 GRK6 FLI1 ESR2 PBXIP1 CHIC1 CYP26B1 ZNF792 CHPF TRIM36 DUSP4 ABI3BP ABCC1 NT5DC3 BBC3 CCSER1 PUS7 USP44 SLC1A5 INHBE C2CD2 ZDHHC9 LPAR5 ETV5 THUMPD2 SCUBE1 FAM216A ZNF442 ZNF347 RRP12 ZBTB16 EMB ALDH18A1 TERF2IP UGGT2 PPIF GPR63 STEAP4 ADM2 ARNT2 AKIP1 DEF6 FSTL3 HSPA5 STX1A CCND1 TTC14 FAM20C PUS1 RASSF8 CD36 BEX4 ZNF692 CYP2U1 CYLD ZNF800 PRKCQ TVP23B ZNF665 ERP27 GPD1L PIK3IP1 IRX3 NFXL1 ASPHD2 FHOD3 ANKRD33B SHISA3 COL6A1 EIF5A METTL2B PTPRS WIPF1 DUS3L PMEL CRMP1 SIAH3 SEC24D SLC19A1 PAG1 SDK2 PCSK6 ST6GAL1 DOCK8 IGIP NUDT19 PDLIM2 CALR PLTP THEMIS2 PPP1R16B HECW1 COCH SLC25A22 PLXNA2 MAP4K2 ARHGEF6 ANKRD13B TSC22D3 IRAK4 C1QBP RHBDL1 EIF5AL1 LTBP4 KIAA1549L ZNF558 PRMT3 TSEN2 NPAS2 PDHX PAX8 EBF1 ZNF439 RCN1

Column: Table4.XLSX-miRNA_down_cancer-Subcategory
Caption: Click here for additional data file
Genes (155): SLC19A2 HK1 RAN PPARG RGS16 MAP3K3 MAP7 TNRC6B DDIT4 NF1 CPEB4 WASL BCL2 PTPN4 PMAIP1 EDNRA ZNF253 MGMT SLC25A25 TBC1D9 HMGA2 PHLPP2 ARHGAP5 CDX2 FHIP1B NFU1 DRC9 PEBP1 TEF UHRF1 LONRF1 WASHC5 PRDM1 DNMT1 MMP13 HFM1 PTEN FSD1L ANKRD33B PTPDC1 SUV39H2 WNT1 ADAM17 CDC50A NRDC P2RY11 PNKD PDPK1 ARSJ ASAP1 SSX2IP CPOX SLC38A2 GNS PDHX CCNG1 RLF DCBLD2 GOT1 ZFAND6 ATM PNRC2 OXR1 DDX27 EYA4 MED14 TSG101 DUSP5 NRP1 GOLGA1 SIPA1L1 MAFB RB1 PRPF8 RP2 MAPK9 BCL2L11 CNOT4 ABCC1 NUFIP2 KLF6 SHCBP1 RLIM ACYP1 RSF1 RNMT ALCAM ZEB1 MOSPD1 ID4 PHOX2B EPS15 LBR ZNF107 C2orf69 FBXO11 E2F1 C20orf173 ETS1 HERC3 CCKBR SHC1 FAM13A NOTCH1 KLHL24 IL6 RPS8 CCNA2 ATG2B NOTCH2 THOC3 MAMLD1 EFCAB14 EMSY NGRN ZNF597 ZBTB4 CHCHD7 INO80D CAPRIN2 BMPR2 SPIRE1 MRPS14 PRTG ATXN7 DYNC1LI2 EP300 CHMP2B PTGR3 SLC35G3 MIGA2 QKI CIAO2A MRPS33 HOXD11 CREB1 ARRDC3 MAP3K8 TBC1D7 TOPBP1 PTGFRN NMT2 BLOC1S2 PTX3 NIN CCNK DRAM1 RASSF8 HEPHL1 LDLR STARD13 COPS2 KMT2E SORT1 SRGN

Column: Table4.XLSX-miRNA_up_cancer-Subcategory
Caption: Click here for additional data file
Genes (346): TRIM37 SLC4A7 PEAK1 GPR183 PTGES3 TANC1 SAMD1 EPHA4 PIWIL2 WDR37 TPRG1L AGO1 BAGE5 BCL2 RPS8 PSMD2 WDR26 GABBR1 FAS REV1 RBL2 ERAP1 NUP98 VTI1A RRN3 SMAD4 POGZ AGFG2 PPP1R12B TUBB4B LPGAT1 PPP2R2A PDRG1 JPT1 DCAF8 CRTC3 MYO1D GNAS TRIM8 EGR2 ATXN7 CCT6A CNOT7 OPTN USP10 RASA1 HDAC2 EEIG1 FOXO1 USP8 SLC25A3 PTPRO MT-ND4 CHL1 SELENBP1 TRIM32 CUX1 PCLAF PPAN STK17B GAK CIT ATAD2 PBXIP1 SCD MAP3K3 SLAIN1 NTN4 DAPK3 TCEA2 PWP2 KMT5B RPL21 ETV1 NBR1 PON2 ELAC2 GNPTAB TOPORS ANKIB1 TRAPPC14 UQCRC1 IER3 SON RPL17 CCSER2 EIF4EBP2 GID4 PDLIM7 TENT5C ARPIN-AP3S2 BRPF1 BMPR2 TMEM267 NR3C1 USP16 PTPN4 RPL8 RBM10 UBP1 NDUFB10 ARID4B WRAP53 BTAF1 TSC22D3 F3 CHAF1A C1orf174 TXNDC15 FBXO48 MKRN1 DNTTIP2 MRPS21 ACBD5 KHDRBS1 CLOCK TMEM9B FYCO1 CCNB1 MDC1 RPL31 TCF4 USP28 IRAK1 PLEKHM1 SKIL MYCBP2 MRS2 SENP1 ADSS2 GINS1 CA13 TNPO2 FBXO10 GOT2 NOTCH2 EIF2B2 ZNF423 EIF3I DNM1L FAF2 PRRG1 KLHL20 YBX3 POLI CHURC1 EGLN3 MEF2A PTGFRN H2AZ2 STK4 SSX2IP XYLT2 SUCO CEP170 SESN3 ACER2 RBM5 BRWD1 CDK16 RNF216 ACSL4 GPAM BTBD7 HEXIM1 CROT HERC1 MEN1 ITGB1 MYLIP VCPKMT ANKRD12 SANBR ITGA5 PCBP2 ETFA MAPRE3 GBP3 ZFAND5 AGMAT HOXA5 EARS2 WDR1 MFN1 ARHGEF7 DYNC1LI2 LPAR2 EZR RPS15 CIZ1 TRAF4 ABCA3 RAPGEF4 RFXANK ZFYVE26 CAMK2N2 FRMD6 AKTIP VPS26A FAM3A USP32 TUT1 ZNF721 ASNS MYBBP1A ZNF507 OTUD4 TENT4B RAB5B ANKH ATP8B2 CNOT4 GRAMD1A PDZD11 MXI1 ZFHX4 KIAA0232 DDAH1 BLTP2 PTEN ARL1 DNAJC27 PNPLA4 EIF4A2 DNMT1 ZNF174 MUC17 HBP1 IGHMBP2 BMP2 LZIC SMAD6 IQSEC1 MINK1 EPAS1 CTR9 KAT2A PCNX4 SIN3B RLF UBE2C PTGER4 ATG2B WNK1 H2AC17 FCHO2 TGFBR2 HIF1A SLC30A7 RPS10 GAPDH MAP3K14 CTDSPL MORF4L1 WDR53 ADGRL2 NIPSNAP2 BNIP2 RLIM KIF1A HSPA1B TP53 MRPL32 BTN3A1 USP3 ATP6V0E1 RPS5 BCS1L TNFRSF12A GIT2 TNRC18 TKT DDX5 AP3S2 CRIM1 RORA YTHDC1 PKNOX1 NUGGC RASSF3 AP3D1 PIK3R3 RCCD1 ZMYND8 CAMTA1 ATM TRIT1 RSRP1 RGS2 ATG16L1 SLK ZBTB9 RPS15A DORIP1 ZC3H18 PPP6C TMEM123 ZNF221 SERINC1 RBBP7 TRIP12 SLC25A28 PFKP SOX4 BTF3 SLC16A9 FAT2 CLIC1 SMAD3 PAIP1 RHEB UXS1 NPM1 IKZF1 WDR89 ZFYVE21 NFE2L2 PKMYT1 CMTR2 SLC38A2 FKBPL C2orf69 HNRNPM GATA3 TSR1 CCL1 NOC2L MYC ZNF280B CUL5 TBC1D17 ANKRD13C TXNIP RAB18 FHIP2A FBXO28 RACK1 PAFAH1B1 PPP6R2 RPA2 COX7B EEF1A1 POFUT3 ARCN1 NFATC2IP PHLPP1

Column: Table4.XLSX-miRNA_down_EBV-Subcategory
Caption: Click here for additional data file
Genes (697): SERINC3 PDCD6IP UVRAG TOMM40L ATP5F1B LIMS1 STX16 E2F7 IGF2BP3 GCN1 SLC10A7 NUCB2 TBC1D9 COG5 SLC25A3 NSF CCDC83 MSL3 GOLGA4 SOCS6 ZMYM3 ABCC1 ACTA1 EZH2 MED12 MT-CYB PSMD13 RFX7 GTF3C5 PRDX4 RAD18 IMPDH2 HSPA8 ATP7B MARCKSL1 CRX SNX24 OPA3 CD59 RPL15 PARP1 KANK1 PAN3 CCNYL1 AREL1 RRM2 RPL4 NIPBL RNF144B CORO1A CHPF2 TYMS MARS2 ZNF627 MIEF1 DOLK MAGEA12 CFDP1 ATXN2 TSC22D2 FOXP3 ZNF224 CTPS1 ANKRD17 IL13 BMF HOXB3 PRDM1 CPED1 RPL21 THUMPD1 ZNF618 FANCI SYNE2 ADGRL2 FAM171A2 VDAC1 NOMO1 MAGEA3 PUS1 QKI BIN3 PPP1R13B ZNF275 TUBA1B RFC2 NF1 KRAS FAM43A PLOD2 FLNA MYLIP PRNP PAPSS1 MEGF9 FNDC9 CCNB2 GATA3 GCSAM TNFRSF10B PITHD1 CASP3 RNF138 ACER2 WNT1 ACVR1 KXD1 SRRM2 MED13L HOXD11 WDR74 CCNC C5 SOCS1 PBX2 NKAPD1 SERPINE1 SLC35A4 ITM2B CHFR GNG5 CPEB4 MRPS33 NOLC1 MAPK6 PPRC1 CDC6 TLNRD1 POLD2 MED13 MYF5 SURF4 DBF4 SPRYD7 FXN ZNF318 PDGFRB RAB35 LIFR COL4A1 EFHD2 HIPK2 SMARCA4 ZNF367 REPS1 NEK6 PLA2G4F CSNK2A1 KIFBP SOCS4 CUL1 IRF1 CCT6A GSS TSPAN3 HADHA PPP2R2A OPRL1 RABL2A TRIM59 PEX14 SMC6 CCDC32 SFXN1 MTUS1 RHOV TNF GART DUSP1 INTS1 DNMT1 SLC7A6 APC PHACTR4 H2BC12 NMT1 IGF1R RPS2 KMT2C DELE1 UBA1 PPP1R15B SDHA IP6K3 CREG1 LPCAT1 DYRK3 LRRC61 CKB UBE2C SARAF PCNA BMPR2 CCNJ DDHD2 LYN NCBP2 AHSA1 CTSA AKT1 RPS6 SFRP1 WDR6 NUP153 CRISP2 TPT1 JPH1 AGPAT2 RAB14 HSP90AA1 COL3A1 AKT2 NAA30 PPARGC1A HELLS DHFR PPP1CA ZBTB5 UBB ZBTB4 FANCG IQCB1 ACTN4 RPS10 AMPD2 UQCRFS1 DVL3 AGO1 SMCHD1 FGFR3 CDV3 ATP5MC3 RNFT1 POLR2D RABL2B TNRC6A POLR2A MIOS JARID2 BAZ1B NSD1 POLR3B NR6A1 DICER1 ASCC3 ANP32A TCF25 CDK19 NCOA6 COLEC12 NME4 SYMPK ATP13A2 SMPDL3B IRS4 FNDC3A DEDD NFKBIA EMILIN2 LYSMD1 TEDC2 DIRAS3 FASN YDJC TSNAX CCNA2 GRK6 PAXBP1 EXOC8 KMT2D QSER1 CDC25A TRRAP HMGCR RPS7 H3C2 NHLRC3 SNRNP200 NCAPD2 SF3B1 MAPK8 KIF27 OGFR RPL29 ECH1 TGFB1 ZNF578 SMAD2 NDE1 BIRC6 CDKN1C ATP11B MT-CO1 NDUFS6 LTA4H APBA3 DOCK5 LRRK2 SLC5A6 ATP2A2 RIOK2 YIPF3 NOX4 ASPNAT SPATA13 TRPC3 TGFBR1 CNOT1 HNRNPK KCTD21 MAGEB2 RIOK3 ARID3A PM20D2 SEMA4C TUT1 ATP1A1 VPS41 ONECUT2 MAFB ARL6IP1 EDEM3 CIC DLX1 CPEB3 PRDM4 PFDN2 NAPG GLMN TAF5 HOXA1 RPS4X RECQL4 TRAPPC10 OGA FERRY3 ELL2 GP1BA NOTCH1 HMGA2 DNA2 HOXA9 AZIN2 PPAT PARP16 COL5A2 TSLIG1 LRIG3 CEMIP2 MXD1 CCNG1 ARID3B PRSS22 SYT1 SMARCAD1 MAGED1 NAV3 RRAD SUPT20H COIL MYC ZNF738 PIK3R1 MT-CO3 GJA1 CDC7 TEX264 SLC25A5 TAF15 HK1 TMTC3 BCL6 ARHGAP19 MAGEA6 ACTG1 AK4 MEPCE SNX4 ATP6V1F SEC31A ECHDC1 APBA2 PBX3 CCNT2 H2AC6 LMNA ATMIN IMPDH1 PEF1 GORASP2 ANKRD46 PRR5-ARHGAP8 LDHB CHUK NABP2 CHTOP TRAP1 IGSF1 UHRF1 DIXDC1 ADAMTS6 SLC19A3 C1GALT1 NOTCH2 NRDC NPTX1 TMEM147 PRPF8 CASC3 LIN28B PLEKHO1 MUC1 IL32 NSD3 LBR FRZB MRPS2 SLC25A1 MMP13 TRAM2 PTGFRN PLAG1 NOP56 MCM3AP ENPP4 S100A8 INPPL1 UTP25 DTX4 RPS15 FBN2 NAP1L1 GID8 PRUNE2 WASL STAT2 CFAP298 IGF2BP1 H4C15 CDC14A SEMA6D BCL2 RACK1 C6orf62 LDLR HUWE1 IL23R TMSB10 BAG6 PICALM MMP7 RAB19 TGFBR3 PDXDC1 SLC6A15 DYNC2LI1 DIABLO RDX CDC50A ZNF200 MED1 LMAN2 RPS18 DECR1 IGDCC4 TGFB3 RPL36A TMED7 H2BC18 DIDO1 XPO1 ARMCX3 PINK1 THYN1 TENT2 RPL31 ILKAP KCTD14 RPS24 KATNBL1 USP24 EEF1A1 IL6R PSAP P2RY11 C1orf21 TOPBP1 MT-CO2 NEMP1 C1QTNF6 MT-ND4 ENO1 VCL FAM222B GSK3B DDAH1 PSMD8 SF3A1 CABYR SNX17 LIN37 HDAC1 NRAS ITGA5 ABT1 PIAS3 PCGF3 AFF4 FMNL3 STARD13 PEX11B GAREM2 RIMOC1 STRIP1 ATXN2L VCF1 USP47 GGA3 NCOA3 MAP1B MMGT1 ACAT1 AURKB ZNRD2 COL8A1 CUL3 RRM1 SACK1G SMC3 KLHL22 CCND1 NSUN2 ATG12 BCOR SUOX WDR62 HAND1 EIF3C MET BRWD1 CXCL8 GATM ERLIN1 DHX9 ABCB9 TIAM1 CALU MT-ND5 STAT3 CIZ1 PRKAA1 KIF11 MYO9A COL4A2 TET1 KCTD1 DAXX BSDC1 KREMEN1 FOXO3 SLC9A6 ZNF443 PROSER1 PLEKHA3 DERL1 SAPCD2 NOL11 MT-ATP6 CEP55 USP38 METTL23 CRYBG1 CTC1 PRDX2 TECR MAP1A TICAM1 DYNC1H1 NAF1 MRPS35 ZNF566 DLAT BNIP3L TIMM23 DHX57 SLC16A9 SMAD4 CAB39L RWDD1 UTP15 DDX6 PTEN H2AC18 THOP1 USP10 FXR1 MCM3 PPP1R14C RAB40C ALG3 POLR3E TMED5 NIPSNAP2 PRRC2A PNRC2 IRAK1 DOCK4 SLC12A7 SDR42E1 GPR161 TAF5L DDX18 RHBDF2 PEX19 NDC1 LEFTY1 LRRC8D UBR3 ADAM9 HNRNPF ITSN2 ERBIN RAD9A PGRMC1 ATP6V1G1 EIF4G2 ERO1A RPL19 CDCA7 LSS EDN1 KPNA5 MIB1 MT-ND4L RPL3 RUNX2 MBD2 SLC35C1 SOX2 RNF149 GSK3A SEC16A BNIP3 SLC20A1 SALL3 FMO4 MTOR AGPAT3 IFNG SUPT6H ESPL1 NFIA CAMSAP3 USP21 PIGC TMEM165 IARS1 MMP2 ADORA2B THEM6 ZFYVE16 DSC2 DPYSL2 LCOR MT-ND2 SEMA6A DKK2 COPA CRKL RABL6 YLPM1 HSPA1B S100PBP CXCL12 HERC2 TCP1 MT-ND1 B3GNT5 EDC3 VPS54 COX20 NCSTN SMAD1 MDH2 KLHDC8B HOXB4 FAM91A1 GLRX5 NACA TXNDC5 ABHD17C H1-2 HACL2 GTF2I LGR4 EWSR1 SPRY2

Column: Table4.XLSX-miRNA_up_EBV-Subcategory
Caption: Click here for additional data file
Genes (25): AP3B1 PHF19 ZEB2 BCL2 ZNF704 LDHA CCNE2 DNAAF3 ZFPM2 ULBP2 GPR156 MYC PPP1R11 CYTH3 SIRT1 FOXO1 PPM1E BIRC5 FGF2 GAS1 VASN HSPA1B CDH3 BCL2A1 AREG

Column: Table4.XLSX-miRNA_down_metast-Subcategory
Caption: Click here for additional data file
Genes (1021): RAD51C SMAD1 PLPBP UBE2Q1 GALNT1 CMPK1 TGFB3 HERC6 ACOT12 H2BC12 ZFPM1 SOCS3 SIAH1 CNN3 ZFHX4 EXT1 SUN1 MTMR3 GNA13 ZMYM4 PGD CDK6 CHD9 JDP2 ITPR1 PRKCD FICD MRPL32 JARID2 PPP6R3 DDX52 AP2B1 CCNE2 PHLDA1 PABIR2 MR1 TSC22D1 PKP2 SEC23A SEPTIN7 DIXDC1 CRIM1 HSPA1B RMDN3 SESTD1 CTIF CYTH1 PMS1 FKBP1A SENP1 TMEM45A KDM5B BMP1 MT-CYB COL4A2 PPP1R15B SLC30A7 NSD2 COL10A1 PPP2R5C TJP2 GPATCH8 TRAM1 H2AC14 XPOT AP2A1 BAHD1 GLRX3 HIRIP3 MYB PHOX2B CCND1 PIK3R1 ZNF217 G3BP2 EFNB1 CD180 GANAB GYG1 RRM2 TET3 ZNF597 ATXN1 SLC38A2 MMP2 LMAN2 SOX5 ZNF544 LAMP2 SORT1 ADGRG3 FYCO1 TAF13 PSME4 SNCA STRADB BCLAF1 DAGLB POLRMT PLEK2 ARMC12 LNPK PHKA1 TRAK2 RCOR1 DEMA1 ATM CAMSAP2 ATG16L1 USP48 PPIL1 NUP58 MAP4 MAP3K11 SETD5 XPO1 RPS6KA3 COL7A1 CHMP2B PPP6C SYPL1 LBP DNAAF3 B3GNT2 FBXO3 BTRC RAD23B PDIA6 MMP14 KMT2E ERLIN1 DSC2 DECR1 ACTN1 SNCG GIGYF1 TGFB2 RACGAP1 LITAF RLIM USP31 SURF2 PALS1 RCAN3 KCNN4 MCM6 DGAT2L6 FOXC1 SLC29A1 PWWP2A POLR3E ERLIN2 USP8 SRPK1 NFIA ENPP2 GLDN PPP4R3B WWTR1 NOTCH4 LAMB1 IRF2BPL COL5A2 TENT4B RAET1L SLC35G2 GNPDA1 ATP13A3 COP1 LCLAT1 SEC61A1 GAS2L3 ZNF460 SVIP SNX16 RNF111 KMT5B TBPL1 PHC3 CLCC1 TFB1M KLF6 RPL12 PER2 NCSTN HDAC1 ALG2 EVI5L TBC1D7 AHCYL1 C2CD5 RABGGTB IP6K3 MCFD2 SEC61A2 TCF4 GRAMD2B INPP5F TUBB MET OTUD4 GNAT1 FRAT2 RAB21 XTBD1 SMURF1 SNRPA1 PNMA1 DUT DLC1 SLC2A14 TNRC18 GPD1L TADA2B BFAR MAP3K7 NF1 DRAM1 XIAP LIN7C PEG10 HOXC8 MED13 NAA15 PHTF2 PDGFRB YRDC VCPKMT BACE1 CBX2 STAG2 FHIP1B RAB9B THAP7 NELFCD PLA2G2D GDAP1 ESR1 CASP3 MZT1 APC TWF1 CDC25A ASNSD1 EIF1 AXIN2 INTS5 SYNPO2 CASK TMEM100 RPS7 PON2 MRFAP1 CYP27B1 PRKCA PTPRD HSP90AA1 TARBP2 CDK1 ANKRD12 CMAS ATG14 H1-3 LDHA TUSC3 VPS13C RNF138 MAPK3 UBR3 ATP6V1E1 ARCN1 HNF4A CCL22 NNT FERMT2 ARL5B PDHX PHF19 ATP2A2 PRY2 DNMT1 PLPP4 EPDR1 NAA25 DDX19B L1CAM DICER1 LRRC8D MRPL40 TMTC3 MSL1 BAG6 PPT1 CDC20 SMAD3 INSIG1 ROCK2 ZBTB5 RUSF1 GSKIP BAZ1B WASHC5 FBN1 TBC1D1 SON IER5 AKT3 GAB1 SEPHS2 WIF1 SP1 S100A14 SRPRA ELMO2 PLS1 DLX5 SLC9A6 PTAR1 CAMTA1 CD274 CEP192 PEX11A LPCAT1 PTGS2 ABCG2 TGFBR3 AAAS TTC1 MSANTD4 ADORA3 TM7SF3 POLD1 NT5C3A ABCB1 GCC2 TRAPPC14 CAV1 TIAM1 CSGALNACT1 SPAM1 RP2 JAG1 GOLGA7 ZEB2 SMARCC1 ZNF791 CHMP4B RAPH1 CBX4 H3C2 ANKIB1 RLIG1 MYC EED CRYBG1 RPL36 TM9SF3 MRPS35 RB1CC1 HSPH1 INPP5A TMEM161B TUG1 NR3C1 MAP2K1 HIF1A LANCL1 RNF220 GAREM2 MYCN MAP3K14 SMAD4 CREG1 FANCL AFF4 TFG TRIM2 ERBB2 CCDC83 U2SURP ARHGAP32 PPP1R13B HIPK2 DNAJC5 FCF1 FGA BUB1B SLC4A7 CALD1 ZNF449 PTEN FBXO28 NMT1 CDC7 PMAIP1 LDAH RAB30 FJX1 ADAM10 IFT74 GRM7 PAWR C1QBP GMFB CDH1 TNPO1 E2F3 SSX5 ITGA11 JCAD REL SPAG1 TMF1 SIK1 RPL14 SHC1 CA8 EMC6 BTF3 BCL2L11 FOXN3 CCNJ LYPLAL1 ZNF644 POLDIP3 BCL11B VPS45 JAK1 RAMAC OSGEPL1 POLE4 RCC1L EFNB2 EMSY DOCK3 RDH11 SOCS2 C11orf24 LUC7L3 SLC25A12 AGO4 DKK1 DCAF12 FZD6 EREG RPS2 SH3BP4 CCNE1 SHANK3 MTR BAG4 NUFIP2 KLHL20 RASSF1 CAPRIN2 PANK3 OCRL BCL2 EZH2 CHPT1 POU2AF1 NIN FUCA1 HSDL2 UBQLN2 IL1A CDK17 SETD2 FGB DDHD1 TP53 MAP4K4 BECN1 NAPG ANAPC13 SLC4A2 GATAD2B LAPTM4A RNF34 RALA PTPMT1 C2orf69 CTSD KRAS HGF ANKRD17 KMT5C VASN RPS6KB1 TRIM59 AFTPH EXO1 TMEM182 ACYP1 SEMA3C UST MIS12 EML4 YOD1 SFXN1 TMED7 EZH1 NFE2L2 SRSF1 NOTCH2 TRIM35 TFRC PPARA ATP2B1 SACS NRP1 RPSA VCF1 TGIF2 WNT2 EN2 SESN2 PLPP3 ACSL1 CTNNB1 PPARGC1B COX7A2L COPZ1 TYMS FGF2 DDX21 WDFY3 C8orf76 CDV3 GOLGA1 TGFBR2 EXOC6 BTN3A3 HDHD5 TESPA1 MIER3 RAN CBX1 HAPSTR1 ADAM9 BSPRY ARK2N HNRNPA1 BMP3 SLC25A24 ANKS1A PTP4A1 ANKRD13C RLF PRY DNAJC2 UTP25 GINS1 MOAP1 RBM25 H3C4 MALT1 FAH VPS37D CHMP2A MORF4L1 NCKAP1 FASN BIRC3 CCNA2 TKTL1 NFKB1 DYNC1LI2 RFK SRSF7 ZFP28 ZMYND8 HNRNPF CDC42SE2 TDG RIDA MIB1 C2orf42 TACC1 AASDHPPT PTPRJ ZBTB34 CDC25C UTP14A CABIN1 WDFY2 RPS4X RRAGD NUMB RIMS3 PCDH10 EPS15 KEAP1 RNF167 COG2 LHX1 FLOT2 SEC24A IPO5 HSPA1A ENTPD1 NCOA3 CDC42 EP300 CASP9 NVL S100B ULBP2 VAV2 CDC6 SCLY LOX LRRFIP2 INO80D AURKAIP1 HNRNPDL TNFSF9 TCF7 AHNAK2 ZDHHC16 BCKDHA LPCAT2 KLF4 RAB8B OGT USP42 VPS33B FAM229B ZFP36L2 ATXN1L STX2 DNAJA1 PRAP1 RAB10 MBD6 ZNF559 TENT2 MRPL42 NUCKS1 NRBP1 CDK8 HMGA2 TENT4A PHACTR2 BDNF EIF2A SIRT1 HDAC4 RAB12 TEX15 ASB3 WDR43 CBX3 PRDX3 UBE3A NSF SNX24 CCNT2 BRWD3 RCC1 MRPL19 ALDH3B1 FOS PGAP4 CPOX SPRED1 PTPN13 ZNF350 SCRIB BAZ2A MKX CPEB4 ZMAT3 HSPA13 FRZB CAMSAP1 HNRNPAB ACSL4 AMOT CTSC SIDT2 PABIR3 AZIN1 WNT3A RHOV PUS7 HMGCR UGP2 PLAG1 HECW1 AKR1B10 TRAP1 PDCD6IP TXN2 PHLPP2 HEY1 BCL11A RASSF5 MMS19 HDAC6 CUL5 ALDH1A1 LEF1 BMPR2 MAST3 OXNAD1 UBE2Q2 KIF11 STX16 PLEKHO2 MED15 SERBP1 KLHL15 PRIMPOL PBRM1 SMARCA2 ST3GAL5 DYRK3 CIAO2A CTDSPL BZW1 FKBP1B LHFPL2 ITGB1 SSX2IP CAND1 ARHGAP12 TLE4 TRAK1 LBR RASEF SNTB2 USP53 MIGA1 TGFBR1 PPP1R2 RASSF2 VTI1B FYRD1 CDC23 ASXL2 SLC2A3 RWDD2A ELOVL5 NOL4L CNOT7 ZEB1 IRAK1BP1 ELK4 SMARCC2 PPP1R11 MEGF8 FUBP1 EMP1 TTC8 APEH DMPK CDK4 TCFL5 SPTLC1 MXD1 EFCAB14 PPIG CCT6B LAMTOR4 CLDN1 DTD1 XRCC1 MTDH NFATC2IP ANKRA2 CPAP CDKN2B CRABP2 DYNLT1 DPY19L1 CA13 KIF2C DNMT3A CEP44 CDX2 DCTN5 TMED2 CALU ADPRHL1 XKR7 ATG2B ZFP37 SLC25A29 AGO1 PODXL KRABD4 UBE3C RIOK3 PEX12 FRS2 NOTCH1 PSIP1 DYNLT3 H4C2 EIF3E MYLIP AREG IFIH1 SOX2 YTHDC1 SLC45A3 GXYLT2 SLC4A1AP ATG5 GXYLT1 SYNGR2 UBE4A CCDC88C SYBU UCHL1 TCF7L1 THRAP3 RS1 RNF168 COA8 RBPJ BRCA1 CLOCK WNK3 DNMT3B COL15A1 KAT2B RAP1B HDHD2 PAXIP1 H2BC11 SLC35D1 EPHA5 PSME3IP1 SIM1 ZNF148 CHEK1 GSG1 PAFAH1B1 NMT2 TSN DCUN1D1 RPA2 CMTM4 IDNK BICD2 CAMSAP3 PDE4D RIN2 ZNRF3 ATF2 XPO7 YWHAH KIAA0232 GOLGA5 CSDE1 FAM8A1 YY1AP1 ARHGAP1 PXYLP1 ZAP70 TUB PDCD1 KLHDC10 GSK3B JOSD1 STRAP G2E3 CNOT4 RPL24 EPM2AIP1 SYNRG IFNG GRIK5 SHMT1 ANKFY1 CD2AP MED11 SAMTOR H4C4 PPCS AKT1 DMD SNX6 IMPDH1 IPO4 AIMP1 SOWAHC PDXK CKAP5 DCBLD2 DHX37 MATCAP2 C1orf226 ITSN2 KIT S100A1 SMARCA5 KRT33B HPF1 FAM193A PNN ZNF721 SNRNP27 SCAMP5 ODC1 PRKAA1 CYTH3 AMER1 CDC37L1 TOMM5 RALGDS EDC3 CSF1R EFTUD2 KBTBD6 NR2C2 SHOC2 ANKRD1 NFE2L1 GALNT7 OSBPL3 EPHA2 PRPF8 METTL13 MTCL2 HUWE1 RHOT1 MAP3K8 GOLGA8B C18orf32 TSEN15 SSRP1 ZNRF1 NUS1 ABCC1 DHX38 BTG2 SOCS4 RPIA TMEM87A GNG12 SLC25A32 SNAI1 TMEM237 PSMD12 NASP CCNL1 DSP YWHAQ ITGA6 UBXN4 RAP2C SPRTN TET2 PRDM1 ZNF846 MAZ LAMC1 PSKH1 MFSD8 RBL1 CAB39 CSRNP2 CPEB3 IMPDH2 CEP63 AIMP2 DDAH1 LAMC2 TTLL5 ULK1 WDR37 ZNF614 ETFRF1 DIPK1A STRIP1 LRP8 RPL22 RAC1 RPL9 DDX3X MDM4 NANOG OPA1 KLHL42 VEGFA STAU1 SLC9A1 COL3A1 RPA1 C1QTNF9 NCAPG JPT2 KIF5B MYO5A KPNA1 MKLN1 DENND6A NUP50 TMEM245 SCAF4 YAP1 GAS1 COL4A1 BTBD7 MBNL2 MCL1 SOCS6 RPRD1B SLC7A6 MST1 LPGAT1 ABCF2 AXL SLC37A3 RTN4 SERPINH1 SEC31A MMP24

Column: Table6.XLSX-circRNA_miRNA_mRNA_cor-mRNA_id
Caption: Click here for additional data file
Genes (364): TMBIM4 LRP1 CD74 RARG ZNF444 REXO1 MANBA CLPB ZNF506 MRC2 CLDN2 FGFR4 STAT2 APOL1 CHKB ERCC3 VWF CX3CL1 IKBKE MSANTD1 PCDH18 LZTR1 HDAC8 KDM8 TM7SF2 ZNF862 SPG7 PHLDB3 CNOT2 ANXA8 KLHL22 CD40 PHC3 ODAD3 NHSL2 STK11 OXLD1 H6PD IMP3 OSM ZNF787 ATG4B ACOT7 PACSIN3 TMCO4 MAP3K10 CDH5 ACVRL1 AGAP1 SAC3D1 TMEM266 NPR1 FBXO9 SMCHD1 WDR11 CHD4 PIGG PRCC SLC8A1 FRS3 PRR5 CFAP410 RHOBTB2 DYRK1A ZNF362 NIN IFT27 PEX10 RAB11FIP4 RAD9A NFKBIE OGG1 CACNB3 TRAF1 ZNF600 PHLDB1 HNMT CEP95 EXOC7 PGAP3 ICOSLG IAH1 DNAJC19 SLC48A1 AGPAT3 BST2 RUSF1 FBRSL1 TMOD2 PGS1 FAM53B GCC2 NME3 TTYH1 ZNF93 RANBP3 NXPH3 ANKMY1 PAK1 SP2 OXA1L CTDP1 TMEM185A TNFRSF1B NARF CBX8 DACT2 DAPK2 POC1B DMKN SLC37A3 ANK1 GLO1 ARFGAP1 RC3H2 SPTAN1 WDFY2 SLC43A1 ADGRE5 LARP4B SFMBT2 OPTN SUPT16H P2RX2 RFX1 SLC25A30 KXD1 TMEM231 MAU2 ASPSCR1 ANKRD16 PRDM11 PFKL DUSP12 SEC31B RTL8C TRAPPC6A FOXP1 CDH6 PML TBKBP1 PDGFRB MTERF4 DBNDD2 ATRIP KCTD17 PKIG VWA1 MAP4 GUCA1B ZNF431 C15orf40 TMEM37 SOX18 ENO1 IL27RA CGN CLIP3 IL17RE PTPA NOL12 SNX33 LUC7L APOBEC3H SLC66A2 UCKL1 APH1B EDN2 STAP2 USP20 ASB13 USHBP1 NCSTN OGFOD3 BCL11A IRAG1 TMEM86B LRRC51 SDHAF2 C1RL GIGYF1 CARMIL3 BIN3 UBE2D4 ING4 ARHGEF15 STK25 NPEPPS MCM2 ARFRP1 TRIM46 PMF1 ZSCAN20 NELFB SPAST NUTM2D PARP10 YJU2B LRRC23 TNFRSF18 AZGP1 VASH1 U2AF1L4 MICALL1 UBALD2 ZNF140 ZNF500 FLYWCH1 SCP2 CEACAM3 COL6A2 FOXP3 AURKC TCOF1 ACTR1B TRIM8 DISC1 ZNF585B LGALS3BP EFHD2 LOC102724428 SIRT3 CCM2L NADSYN1 ACSS1 ZNF341 GALNT14 MYO7A TRDMT1 PPP1R12B INO80E P2RX4 NOX1 ZNF358 NT5C STRADB ZDHHC3 ZDHHC7 ATP9B GCNT3 EIF2B5 LGALS9 IKBKB NAA40 ESAM SLC25A11 CADM1 BAX KCND1 PLEKHG1 TEDC2 JMJD7-PLA2G4B STK11IP GRM2 PRR29 DRG2 PPP1R12C COMMD7 RECQL4 GGT1 RPP30 MDM4 NDRG2 USP27X ZDHHC8 RPGR SYBU LRRC45 PPIL2 MYBPC2 CIRBP OMA1 LRRN2 DMTN KANK3 GUCY1A1 LRRC32 TADA2A PI4KB KLC4 AJAP1 ZNF736 GRIP2 ZFYVE19 EIF2AK4 CHRD PARP12 CBX6 ARPC1B CIRSR TGFBR3 RASAL1 PRDM2 PTPN2 STARD4 CHAF1A FRY ABCB9 ZNF319 THNSL2 NCK2 TMEM234 IRF2 TMEM127 ZNF786 CSF1 CLYBL SGSH PEX6 CDCA7L TMEM201 IFNAR2 USP6NL ZNF141 SLCO2B1 MIDN ACAD9 AUTS2 PER1 MMP14 RUMY1 KLRC3 CFLAR MAPK12 LTBP2 PET100 TFAP2E FOXRED1 NUTM2A ZNF839 TBC1D9B RPS27L HSF4 UBIAD1 SLIRP POLR3E SYCE1 ZNF746 GALK2 TRA2A MED29 EHMT1 CKM ZNF234 BTN2A2 TMEM141 GAS2L1 SPATA2L FBXL12 EDNRA TUBA1C ZNF880 IDUA RAB11B ALDOC B9D2 ADPGK LMCD1 IRF7 ZNF772 SIVA1 RASSF4 ATXN7L3 ATP6V1F

Column: Table5.XLSX-trans_vs_non_DEG_KEGG_pathway_e-Input
Caption: Click here for additional data file
Genes (30): DOT1L DLG1 LAPTM4B STK4 DYNC1LI1 SEC23B AP2A2 SUCLG2 NTRK2 NUP42 CES2 SIN3A ACER3 CEPT1 PPP1CC ASCC3 MSH6 VAV2 LPAR1 RAB2A GRK3 NCOR2 POLE PER2 COP1 ADSS2 EDC3 ZEB2 GALNT7 STX17
